Paper: PMC8291223
Gene lists read by software from the paper's tables and supplementary files (Rummagene). Names were converted to human gene symbols, whatever the organism studied; row order is not kept.

Column: fvets-08-696703.nxml--Target_genes
Caption: metabolism, glucose metabolism, lipid metabolism, oxidative stress, mitochondrial function, cytoskeleton structure, and immune proteins (**Table 4**)  Differential expression protein spots by MAIDI-TOF-TOFOATCSN2PPIALFPKMUGP2TKTACO2ALDH2HSPA5TubulinVIMCAPZBPDIA6GKFASNUQCRC1GSTP1ATP5BNDUFS1ALBPIGRANXA1TFHBBHBAIFAM186BCCT5RDXLMNAEEF2UQCRC2
Genes (6): GAPDH, SLC1A3, SLC1A5, SLC38A2, SLC7A5, SLC7A6

Column: fvets-08-696703.nxml--Gene_symbol
Genes (30): ACO2, ALB, ALDH2, ANXA1, ATP5F1B, CAPZB, CCT5, CSN2, EEF2, FAM186B, FASN, GK, GSTP1, HBB, HSPA5, LMNA, LTF, NDUFS1, OAT, PDIA6, PIGR, PKM, PPIA, RDX, TF, TKT, UGP2, UQCRC1, UQCRC2, VIM
